Paper: PMC8779845
Source: Rummagene, which extracts columns of genes from supplementary tables. Genes are given as human symbols even where the study used another organism, and not in the table's order.

Column: life-12-00046.nxml--Gene_chr_Band
Genes (10): DDX41, MECOM, RUNX1, ETV6, SRP72, ANKRD26, CEBPA, MBD4, GATA2, CBL
